Gene lists read by software from the paper's tables and supplementary files (Rummagene). Names were converted to human gene symbols, whatever the organism studied; row order is not kept.

Genes (14): SLC26A3 RASGEF1B BEX3 BEX1 LINGO1 CEMIP2 PRKG1 NRXN1 FTH1 IFI44L APOE GFAP SPP1 CD81
Column: 13024_2021_481_MOESM1_ESM.xlsx-Supplementary_Table_14-Unnamed_1
Caption: final dataset was generated using fresh-frozen temporal cortex from neurologically healthy controls (n = **2**)  Additional file 1 : Supplementary Table 1. Demographic and sample information of all 51 patients analyzed. Supplementary Table 2. Demographic and sample information of group of 40 paired, 9 unpaired. *Donor tissue used for snRNA-seq. Supplementary Table 3. GREAT analysis of Top 5000 differential sites for Level 1 analysis. Supplementary Table 4. HOMER Motif search result of top 5000 sites more accessible in neuron and non-neuron. Supplementary Table 5. Demographic information for bulk ATAC-seq tissue samples. Supplementary Table 6. Differential analysis of Whole tissue vs neuron/non-neuron mixed. Terms in blue represent association with glial function and the ones in red represent association with neuronal function. Terms in green represent association with general brain function. GO terms enriched in DE sites of non-neuron vs whole tissue. Supplementary Table 7. GO terms enriched in DE sites of neuron vs whole tissue. Supplementary Table 8. GO terms enriched in sites more accessible in mixed neuron/non-neuron vs whole tissue. Supplementary Table 9. GO term enrichment of LOAD down differential sties in female glia controls vs. cases, FDR < 0.05. Terms in blue are associated with glial function. Supplementary Table 10. Level 1 (neuronal vs. non-neuronal) differentially accessible peaks. Supplementary Table 11. Level 2 (LOAD vs. Normal neuronal) differentially accessible peaks. Supplementary Table 12. Level 3 (LOAD vs. Normal non-neuronal female) differentially accessible peaks. Supplementary Table 13. Level 3b (LOAD vs. Normal non-neuronal female) differentially accessible peaks. Supplementary Table 14. Consistency between our snRNA-seq LOAD vs. Normal differential expression results and those of a recent publication. Our results are derived from HPCA-annotated neurons, astrocytes, and microglia. Dark orange = significantly up-regulated in LOAD, light orange = non-significantly up-regulated in LOAD, dark blue = significantly down-regulated in LOAD, light blue = non-significantly down-regulated in LOAD. Supplementary Table 15. Differential expression analysis of ROSMAP data for Level 3 female non-neuronal cells with and without covariates

Genes (13): SOX9 SOX2 SOX6 ZEB2 XBP1 GFY TFAP4 PLAGL1 THAP11 ELK4 SOX17 SOX15 YY1
Column: 13024_2021_481_MOESM1_ESM.xlsx-Supplementary_Table_15-Unnamed_1

Genes (26): USP6NL NUDT5 NDUFS7 CIRBP PALM ABCA7 RPS15 SEC61A2 FSTL3 CBARP DHTKD1 POLRMT UPF2 TMEM259 GAMT ARID3A MED16 ATP5F1D APC2 PCSK4 AZU1 ECHDC3 PTBP1 STK11 MIDN FAM174C
Column: 13024_2021_Article_481.nxml--SNP_coordinates_proximate_gene
Caption: chromatin accessibility differential sites in female LOAD non-neuronal cells that overlapped LOAD-GWAS regions (Table **3**)  Differential snRNA-seq expression from level 3 female glia controls vs cases that are within 500 kb of LOAD-GWAS SNPs at loci found to be more accessible (rs7920721) or less accessible (rs3752246) in LOAD by ATAC-seqMean log (FC)rs7920721 (chr10:11,678,309,ECHDC3)USP6NLECHDC3UPF2DHTKD1SEC61A2NUDT5rs3752246 (chr19:1,056,493,ABCA7)POLRMTFSTL3PALMPTBP1AZU1MED16ARID3ATMEM259ABCA7STK11CBARPATP5F1DMIDNCIRBPC19orf24NDUFS7GAMTRPS15APC2PCSK4

Paper: PMC8383438
